Paper: PMC6254996
Gene lists read by software from the paper's tables and supplementary files (Rummagene). Names were converted to human gene symbols, whatever the organism studied; row order is not kept.

Column: ijo-54-01-0152.nxml--Gene
Caption: Docking results are presented in **Table IV**  Predicted binding affinity between drug candidates and hub genesSTAT1MMP9TIMP1IL1BIL8
Genes (5): CXCL8, IL1B, STAT1, TIMP1, MMP9
